Paper: PMC6586844
Gene lists read by software from the paper's tables and supplementary files (Rummagene). Names were converted to human gene symbols, whatever the organism studied; row order is not kept.

Column: 41598_2019_Article_45263.nxml--Gene
Caption: the expression of genes encoding for cohesin are misregulated in PCA. Expression levels of RAD2**1**  Correlation between expression of CHD1, cohesin and condensin encoding genes in PCA samplesCHL1/DDX11DDX11Cohesin core subunitsSMC1ASMC3RAD21**STAG1STAG2Cohesin regulatorsWAPLPDS5APDS5BNIPBLESCO1CondensinSMC2SMC4Condensin INCAPHNCAPD2NCAPGCondensin IINCAPH2NCAPD3NCAPG2
Genes (9): DDX11, NCAPD3, NCAPD2, SMC4, NCAPH, SMC2, NCAPG2, NCAPH2, NCAPG
